Paper: PMC6447622
Source: Rummagene, which extracts columns of genes from supplementary tables. Genes are given as human symbols even where the study used another organism, and not in the table's order.

Column: 41467_2019_9234_MOESM5_ESM.xlsx-Supplementary_Data_3-Unnamed_9
Caption: analysis generates two Excel spreadsheets providing gene annotation and functional enrichment results (Supplementary Data **3**)  Supplementary Data 3
Genes (533): FLT3, CAMK2B, C1QTNF9B, CALCOCO2, MED6, LMTK1, COPA, DUSP29, PCSK7, DCLRE1B, WDR18, MARCHF2, ANPEP, CDKL5, MAP2K3, ZNF552, UBQLN4, EIF4A3, TRIM28, MARK2, CFLAR, MAP3K7CL, CSMD3, ATCAY, RAB29, IL1A, PRSS35, ATP6V0E2, CNNM1, TOP1MT, DYRK1B, AHCYL1, MTOR, POLR2H, LIMK1, DUSP3, SUPT6H, SLC35A1, LONP1, ATP6V1B2, FNTB, PLCH2, AP2M1, CLOCK, NUP214, DSC3, NADK, INMT, POMK, WDR83, COPZ1, ACTC1, ROGDI, ANAPC2, KCNJ12, MAP2K2, PTPRM, TBK1, TBL3, TFE3, BACE1, COL2A1, PRPF31, ITGA2B, PSENEN, NFAT5, GSR, PTS, VEGFB, POLR2L, ATP6AP2, ARCN1, LTK, CPLX1, FOLH1, BMPR1B, SIK3, PIK3R5, EIF3A, TRIM21, SNRPD3, MAP3K12, IRAK3, IL9R, PAK3, SF3A1, SNW1, CRYAA, CSNK1G2, SLC1A3, SNX6, AHCY, ENTPD8, KCNMA1, PPP1R14D, CACTIN, SON, CSE1L, SUMO1, GABBR1, LRP1B, SYCE2, MAP1LC3C, CRAMP1, TRDMT1, LINGO1, NDUFB8, CCNB3, ROCK1, FBXO44, SMG1, KLK9, DAPK2, CNTN5, AIG1, AFF2, PRPH2, ROR2, CHST5, MAN2B1, XPNPEP1, CBLL1, ADAMTS2, GINS2, UBL5, ATP5PB, VCF2, SIAH2, MINK1, DCLK2, NUTF2, ATP6V0D1, PPAN, CDK10, DCLK1, ACVR2A, HSF4, H3-4, TUBB3, PRKCI, H2BC15, CXCR6, DAPK3, HRK, SLC41A3, MYOD1, XPO1, CANT1, FCHO2, SF3B2, SCN8A, PRPF8, AMOTL1, NUP58, UBR4, SULF2, GPR146, SCNN1G, APBB1IP, PPP1R12C, NAGPA, PRKCD, PGD, SRP54, GJA3, CD58, CLK1, CIT, EIF4A2, CEL, CREB1, TRIM14, SAMM50, SF3B3, SNRPB, CLK3, NLGN4X, F13A1, PRRT1, MFAP1, RBM5, FPR1, ATP6V1A, SCN3A, ZNF224, PSMD1, SNRNP70, DMAP1, AQR, CYP17A1, TRMT61A, PDK3, ENG, ANKRD7, RPS5, RPL35, RAB5A, XIAP, KATNB1, HAND2, KRTCAP2, G6PD, FUS, NUP107, CYB5R4, RPS20, CTSW, PALM2AKAP2, MATN3, HIPK1, EPHB4, PLK3, FGFR4, RAB11B, GPR62, COPS6, APP, ESAM, RPS27A, GRIN2C, CDK4, PSMD2, TPRX1, PRSS8, NOSTRIN, HTR2A, POLR1G, CDC42BPB, DTX3, VPS16, SLC48A1, KHSRP, ATP6V0C, AKT1, EIF2S1, LHX3, TAMM41, TNPO3, ISG15, XAB2, CLSTN3, NEK9, TPT1, SGCA, IL5RA, WNT9A, DHX8, SFXN2, PHF2, TXNDC11, FLT4, RETN, RBM42, NUP205, OR10H4, AGTRAP, DSP, IRF2, DORIP1, APOA1, CHAF1A, ARAF, NAGK, AQP4, UBAC2, SLC6A19, PIP5K1C, MIB1, SAFB, TRIM60, ARTN, GCNA, ATP6V0B, KANSL1, ZNF16, CCL13, POLA1, ERN2, UBE2A, SULT1C4, CCDC74A, DIO1, MPZL1, ATG13, OPN1SW, RPS14, FSCN1, SMU1, EVC2, HIPK3, ZNF132, SAE1, ZNF154, ADRA1B, PIN1, TUBB, NTHL1, COPB1, FGFR2, PCDH18, MID1IP1, NUDCD3, JUN, MYOCD, OSBPL6, TSSK6, MLKL, ITGA3, ZBTB2, RFFL, SUMO4, PCCB, ZNF862, IL36G, NUP98, CFAP47, TASL, SUMO2, STX5, GRK5, NAA10, OSMR, PANK4, PLAU, BCL3, SGK1, DHCR7, CD48, EPS8L3, LY6G6C, RPS16, SCYL3, TAOK1, ATP6AP1, HIPK2, ATP6V1G1, RBM14, TXK, RAD54L, KCNK12, PCDHGA1, GJA8, STARD5, COPG1, CLUH, CRADD, UNCX, USE1, PRSS27, STK39, NEK8, PRPS1, PIK3R4, TXNL4A, NTRK2, OR51T1, FOXQ1, ZNF436, TBC1D1, PKD1, DMD, SFTPB, COPB2, KCNJ3, HAPSTR1, PIEZO1, KIF11, EPHA7, SLC2A2, AKAP13, RPS6KA2, IKBKE, LOC441239, TNFRSF18, RNF150, PTMA, CTSG, RABEP1, HPGD, KPNB1, AKTIP, DBT, CHMP2B, SLC22A6, EPRS1, IQSEC1, HECTD1, PBK, CACNG4, FAM135A, OSER1, SELPLG, BAIAP3, NOS3, CWC22, C1orf159, HRAS, SF3B6, ADAMTSL4, RBCK1, TEAD3, TRPV2, IGSF1, VNN2, ATP1A2, DLG2, JAK2, RACGAP1, NTSR1, STX10, CRHR1, PRKACA, STAB1, HUNK, OR4M1, YTHDC1, MAP4K4, CRNKL1, EIF3C, GSK3B, NEK6, ITLN1, SMARCD3, UBXN10, MAP3K11, CYP2U1, GOPC, DYNC1I1, GRK3, FRK, CDK20, PSMD14, PIP, EFTUD2, MTFR1, SNRPF, FGFR1, SART1, GRK6, B2M, KSR2, DLG5, TRERF1, ATP2C1, APC2, LRRK1, HSPD1, SYNGAP1, TCF3, PAK2, ANGPTL3, NPY1R, RPS10, LIMS3, EIF2AK2, DTX2, PLK4, CAD, ST6GALNAC6, THRSP, GDPD5, NXF1, TSPOAP1, FAU, EPHB6, PRKAG2, FBXW10, COQ8A, SNRPD2, SF3B1, HSP90AA1, CDC42BPA, RAB6B, EPHB2, NRBP1, GCLC, PTPRN, STK31, BRWD3, GNRH2, FCGR2A, MAPK1, DYNC2I2, PLD2, CLN5, SNRPA1, PTPMT1, NUP153, G6PC3, PSMA1, FERMT3, PPIF, OXSR1, ABCD1, ZNF473, ALPK2, CD81, FKBP8, RUNX1, DHRS2, PDLIM3, BARHL2, EIF3G, SNX9, B4GALT2, RPS4X, TGS1, LARP1, EEF1A1, MAP2K5, MYC, MDM2, TNK2, NTRK1, C2orf42, CAPN6, RAB17, CLIC4, GAK, ENGASE, MPG, PCGF6, SRRM2, GSK3A, RING1, CDKN1B, SNU13, KCNJ11, IL17RA, PLPPR4, STAC3, SIGMAR1, CCDC74B
